Source: Rummagene, which extracts columns of genes from supplementary tables. Genes are given as human symbols even where the study used another organism, and not in the table's order.

Genes (12): AXIN2, CCN5, CREBBP, DAAM2, FRZB, FZD1, FZD7, NFATC2, NPPA, ROR2, SFRP1, WNT10B
Column: fcvm-07-582407.nxml--Gene
Caption: to be differentially expressed between pRV and RVF: CREBBP, NFATC2, NPPA, ROR2, and WISP2 (**Table 2**)  Differential mRNA Expression between RVF and pRVAXIN2CREBBPDAAM2FZD1FZD7NFATC2NPPAROR2SFRP1SFRP3WISP2WNT10B

Genes (31): AXIN2, CAPNS1, CCN5, CREBBP, CTNND2, DAAM1, DAAM2, DKK3, FRZB, FZD1, FZD2, FZD5, FZD6, FZD7, GAPDH, GSK3B, MAPK8, NFATC2, NPPA, NPPB, PDE6B, PDK1, ROCK2, ROR2, SFRP1, SFRP2, SLC16A1, WNT1, WNT10B, WNT11, WNT5A
Column: Table_1.docx-0-Gene_Symbol
Caption: Gene expression was quantified using SYBR Green Master Mix RT-PCR. RT-PCR primers (sequences in **Supplementary Table 1**)  Click here for additional data file

Genes (30): AXIN2, CAPNS1, CCN5, CREBBP, CTNND2, DAAM1, DAAM2, DKK3, FRZB, FZD1, FZD2, FZD5, FZD6, FZD7, GSK3B, MAPK8, NFATC2, NPPA, NPPB, PDE6B, PDK1, ROCK2, ROR2, SFRP1, SFRP2, SLC16A1, WNT1, WNT10B, WNT11, WNT5A
Column: Table_1.docx-3-Fold_Enrichment_in_pRV_and_RVF_in_candidate_WNT-related_genes; Table_1.docx-3-Fold_Enrichment_in_pRV_and_RVF_in_candidate_WNT-related_genes_1
Caption: Gene expression was quantified using SYBR Green Master Mix RT-PCR. RT-PCR primers (sequences in **Supplementary Table 1**)  Click here for additional data file

Paper: PMC7575695
